Source: Rummagene, which extracts columns of genes from supplementary tables. Genes are given as human symbols even where the study used another organism, and not in the table's order.

Genes (20): CD320 FOLR3 MMUT NOX4 SLC17A3 HNF1A TCN1 CUBN CLYBL ALPL ABCD4 DPEP1 FUT2 MMACHC TCN2 MTHFR MTR CPS1 CBS MMAA
Column: ANA-85-495-s001.docx-0-Unnamed_2
Caption: tHcy, three for folate, one for vitamin B6, and 14 for vitamin B12 (Supplementary **Table 1**)  Supplementary table 1 Characteristics of single‐nucleotide polymorphisms associated with total homocysteine, folate, and vitamin B6 and B12 levels and their associations with small vessel stroke Supplementary table 2. Sensitivity analyses of the association between genetically predicted one standard deviation increase in tHcy levels and small vessel stroke Supplementary table 3. Associations of the tHcy‐associated single‐nucleotide polymorphisms with potential risk factors for small vessel stroke or macronutrient intake. Reported are p values below 0.01, and the values were obtained from the Phenoscanner database on January 18, 2019. Supplementary table 4. Members of the MEGASTROKE CONSORTIUM  Click here for additional data file

Genes (12): HNF1A SLC17A3 MTR MTHFR CUBN NOX4 FUT2 DPEP1 CPS1 MMUT MMACHC CBS
Column: ANA-85-495-s001.docx-2-Nearby_gene

Paper: PMC6594149
